Paper: PMC3642118
Gene lists read by software from the paper's tables and supplementary files (Rummagene). Names were converted to human gene symbols, whatever the organism studied; row order is not kept.

Column: mmc1.xls-SuppleTable1-AA347023
Caption: Supplementary data 1Supplmentary Tables 1–3
Genes (132): AGRN, APOL1, AZI2, BATF2, BST2, BTN3A3, CASP5, CCR1, CD274, CEACAM1, CHMP5, CMPK2, CMTR1, CXCL1, CXCL8, CYSLTR1, DAPP1, DDX60, DDX60L, DHRS9, DHX58, DOCK4, DTX3L, EGR2, EGR3, EIF2AK2, ELL2, EPSTI1, ETV7, FBXO6, FCGR1A, FCGR2B, G0S2, GALM, GBP1, GBP2, GBP3, GBP4, GBP5, GNB4, GOLGA6L4, HELZ2, HERC5, HERC6, HES4, IFI16, IFI27, IFI35, IFI44, IFI44L, IFI6, IFIH1, IFIT1, IFIT2, IFIT3, IFIT5, IRF7, ISG15, ISG20, KLHDC7B, LAMP3, LAP3, LGALS3BP, LY6E, MAML2, MOV10, MT1F, MT1H, MT1HL1, MT1X, MT2A, MX1, MX2, NAPA, NT5C3A, OAS1, OAS2, OAS3, OASL, OTOF, PARP12, PARP14, PARP9, PATL1, PCGF5, PIK3AP1, PLSCR1, PMAIP1, PML, PNPT1, PPM1K, PTGS2, RBM43, RIGI, RNF213, RPH3A, RSAD2, RTP4, SAMD9, SAMD9L, SCO2, SERPING1, SHFL, SHISA5, SIGLEC1, SP100, SP110, SP140, SPATS2L, STAT2, TAP1, TAP2, TIFA, TMEM123, TNFSF10, TNFSF13B, TOR1B, TRAFD1, TREX1, TRIM14, TRIM22, TRIM5, TRIM6, UBE2L6, UNC93B1, USP18, WIPF1, XAF1, ZBP1, ZCCHC2, ZNF684, ZNFX1
